Gene lists read by software from the paper's tables and supplementary files (Rummagene). Names were converted to human gene symbols, whatever the organism studied; row order is not kept.

Genes (590): A1CF ABI1 ABLIM1 ABRAXAS2 ACACA ACLY ACP3 ADAM18 ADAM9 ADD1 ADORA1 AFF1 AFF2 AFF4 AGAP1 AHCYL1 AHCYL2 AIFM1 AKAP7 AKAP8L AKAP9 ALCAM ALDH18A1 ALDH1L1 ALK AMBRA1 AMN1 AMOT ANK3 ANKRD13C ANKRD24 ANKS1B ANO3 ANXA11 APIP ARHGAP22 ARHGAP24 ARHGEF18 ARID5B ASXL3 ATAD2 ATE1 ATF1 ATF2 ATF7 ATP10B ATP6V1H ATRNL1 AUTS2 AXDND1 BAG4 BAIAP2 BAIAP2L1 BCAS1 BCR BEND3 BEND6 BFSP2 BICC1 BICD1 BICD2 BMPER BNIP2 BTBD16 BTRC BZW2 C10orf143 C1orf50 CALCOCO1 CALN1 CAMK2G CAP2 CAPRIN1 CASP7 CBX5 CC2D2A CCAR1 CCAR2 CCDC149 CCDC158 CCDC170 CCDC18 CCDC186 CCDC3 CCDC6 CCDC73 CCDC88C CCM2 CCSER2 CD2AP CDC42BPA CDK5RAP2 CDYL CDYL2 CEBPA CELF2 CEP112 CEP128 CEP131 CEP135 CEP162 CEP55 CEP85 CFAP57 CFAP58 CGNL1 CHD4 CHD9 CHRNA6 CHST15 CIP2A CIT CIZ1 CLIP1 CLIP2 CLMN CLOCK CLXN CMTR2 CNTNAP5 COBLL1 COG4 COL16A1 COL4A2 CORIN CPSF7 CREB5 CREM CROCC CRYL1 CTBP2 CTNNA2 CTNNA3 CTNNB1 CUBN CUL3 CUZD1 DAAM2 DACH2 DBP DCDC2 DCP1A DCTN2 DDX21 DEUP1 DHRSX DHX9 DIAPH3 DIS3L2 DKK3 DMBT1 DMPK DNAH17 DNAJC12 DNMBP DNMT3A DOCK1 DRC9 DSP DST DZANK1 DZIP1 EBF3 EEA1 EGFR EIF2AK4 EIF3A EMSY EPN2 EPRS1 ERBB3 ERC1 ERICH6B ETV6 EVI5 EYS FAM120A FAM124B FAM184B FAM240A FAM53A FBXO9 FGFR1 FGFR2 FGFR3 FHAD1 FHL2 FILIP1 FLACC1 FLNA FLNB FLOT1 FN1 FNDC3A FOXP1 FRYL FSTL1 FSTL5 G3BP2 GAB1 GAB2 GAB3 GATA4 GFER GFRA1 GKAP1 GMNN GNAT2 GPD2 GPHN GPX3 GRHL2 GRK5 GRSF1 HDAC8 HECW1 HIP1 HK1 HMGCLL1 HMGN2 HNRNPA1 HOMER3 HOOK1 HOOK3 HPGDS HSP90AA1 HSP90B1 HSPA12A HTRA1 HTRA4 IDE IDO2 IFI35 IGH IKZF2 INA INSC INSR INTS9 IQGAP2 IRF2BPL ITGA8 ITGB1 ITIH2 ITIH5 ITPR1 JAKMIP1 JMJD1C KCNH1 KCNH7 KCNMA1 KCNN3 KCTD1 KCTD18 KCTD3 KDM1B KHDRBS1 KIAA1217 KIDINS220 KIF16B KIF1B KIF5A KIF5C KIF7 KPNA1 KPNA7 KRT4 KRT7 KRT80 KTN1 L3MBTL3 LAP3 LARP6 LCORL LETM1 LETM2 LGSN LHFPL4 LIN9 LIPJ LIX1 LMNB2 LPP LPXN LRBA LRMDA LRRC28 LRRFIP2 LUZP4 LY75 LYRM4 LZTFL1 LZTS2 MACF1 MACROD2 MAEA MAGI2 MAGI3 MAP3K1 MAP3K5 MARCHF2 MATR3 MBIP MCC MCU MLEC MOB2 MORC4 MRFAP1L1 MROH5 MSI2 MTCL2 MTMR3 MTUS1 MYC MYH14 MYH15 MYH9 MYLK MYO18A MYO1E MYO5A MYO5B MYOZ1 MYPN MZT1 NARS1 NAV3 NBEA NBN NBR1 NCOR1 NDUFA13 NEK1 NELFA NHLRC3 NMI NOL4 NOTCH2 NPM1 NRAP NRBF2 NRG1 NRL NSD1 NSD2 NSD3 NSMCE2 NSMCE4A ODAD4 OFD1 OGA OPTN ORC6 PAH PAICS PALM2AKAP2 PAPPA2 PAPSS1 PAWR PBXIP1 PCM1 PCSK5 PCSK7 PDE2A PDE3B PDHX PDZRN3 PDZRN4 PELP1 PEX5L PFDN2 PGCKA1 PGD PHC1 PHGDH PHLDB2 PHLDB3 PITRM1 PKD2L1 PKP4 PLAG1 PLAT PLCB3 PLCE1 PLEC PLEKHA1 PLEKHA2 PLPP4 PLXDC1 PMFBP1 PNLIPRP2 POC1A POC1B POF1B POFUT3 POLDIP3 POLN POU6F2 PPHLN1 PPIF PPL PPP1R21 PPP2R2A PQBP1 PRDM1 PRDM16 PRDX3 PRKAR2A PRKDC PRKG1 PRRC2A PRXL2A PSMC3IP PSPC1 PTBP3 PTEN PXDNL PXN RAB11FIP1 RAB11FIP2 RAB6B RABGAP1L RAD51 RALGAPA2 RALY RASAL2 RASGEF1B RASGRF1 RBFOX1 RBFOX2 RBM20 RBMS3 RCHY1 REXO1 RGS10 RGS12 RIT2 RNF13 RNF41 ROBO1 ROPN1 RPAP3 RPTOR RRBP1 RSRC1 RTN4IP1 RUFY1 RUNX1T1 SAFB SAMD8 SCARA5 SCLT1 SDC4 SDCBP SEC23IP SEL1L3 SEPTIN10 SEPTIN14 SEPTIN8 SFMBT2 SGMS2 SH3GLB1 SH3KBP1 SHROOM3 SHTN1 SKI SLBP SLC25A25 SLC28A3 SLC35F3 SLC45A3 SLMAP SMIM14 SNRNP200 SNTG1 SNX1 SORBS1 SORBS2 SORBS3 SORCS1 SORCS2 SPECC1 SPICE1 SPOCK3 SRCIN1 SREBF2 SRPRB ST18 ST8SIA6 STAB2 STAT4 STK26 STK3 STK4 STMP1 SUFU SYCP1 SYNPO2 TACC1 TACC2 TACC3 TAFA5 TAX1BP1 TBATA TBC1D1 TBC1D14 TBC1D4 TBC1D5 TCERG1L TCF7L2 TFCP2 TG THAP10 TIFA TIMM23 TJAP1 TLK1 TMEM129 TMEM65 TMF1 TMIGD1 TMPO TNIK TNIP1 TNIP2 TNIP3 TNKS2 TNPO3 TNS1 TNS3 TP53 TP73 TPM1 TPM4 TRA2B TRAF2 TRAF6 TRIM54 TRIM8 TRIP11 TRPC3 TSC22D1 TSC22D4 TSPAN7 TTC28 TXLNA TXLNB TXLNG UACA UBLCP1 UBQLN1 UNC5D UPF2 USO1 USP12 USP25 USP33 USP54 UST UTRN UVSSA VCF1 VCL VWA8 WAC WBP1L WDFY4 WDHD1 WDR11 WDR72 WWP1 XPNPEP1 ZC3H7B ZFHX3 ZMAT3 ZMAT4 ZMYM4 ZMYM6 ZMYND11 ZMYND8 ZNF281 ZNF318 ZNF326 ZNF346 ZNF608 ZNF703 ZNF839 ZNF92 ZSCAN4
Column: mmc2.docx-0-Partner_gene
Caption: Supplementary Tables

Paper: PMC9832751
